Source: Rummagene, which extracts columns of genes from supplementary tables. Genes are given as human symbols even where the study used another organism, and not in the table's order.

Genes (6): C6, C2, C4A, C3, C5, C7
Column: 12935_2020_1345_MOESM6_ESM.docx-0-Unnamed_0
Caption: Figure S3. The CpG sites enriched in each cluster are shown in Additional file **6**  Additional file 6: Table S3. The distribution of samples and cluster-specific CpG sites based on 7 prognosis subgroups in the training groups

Paper: PMC7302382
